Paper: PMC10020307
Source: Rummagene, which extracts columns of genes from supplementary tables. Genes are given as human symbols even where the study used another organism, and not in the table's order.

Column: 432_2022_4000_MOESM1_ESM.csv--Hugo_Symbol
Caption: Supplementary file1 (CSV 1199 kb)
Genes (447): ABCB11 ABHD12 ABLIM2 ACAN ACAP3 ACKR1 ACSL6 ACTG1 ACTL9 ACTN3 ACTR8 ADAMTS10 ADAMTSL2 ADGRL2 ADGRV1 AEBP2 AFP AHCYL2 ALMS1 ALPK2 ANK3 ANKDD1A ANKMY2 ANKRD35 ANPEP APC APCDD1 APPL2 ARHGDIG ARHGEF19 ARIH1 ARMCX2 ARNT ARPIN ASAH2 ASPM ATAD5 ATM ATRX AURKA AUTS2 AVPR1B BAGE BCL9 BPIFC BRCA1 BRCA2 CACNA1F CALM2 CAPN8 CARNS1 CATSPERE CCAR2 CCDC120 CCDC13 CCDC187 CCDC22 CCDC51 CCS CD164L2 CD24 CD244 CD6 CDH10 CDH26 CEACAM16 CEACAM20 CEACAM3 CEACAM5 CEACAM6 CEACAM7 CECR2 CEP250 CERS5 CFAP92 CHRNB2 CHST15 CIP2A CLCN5 CLIC2 CLIP1 CNOT6L CNTNAP3 CNTNAP3B COL12A1 COL22A1 COL6A1 COPB1 COPG2 COQ8A CSAG1 CSGALNACT2 CSNK1G2 CTAG2 CYBA CYP2A6 CYP2C19 CYP3A43 CYP4F11 D2HGDH DCAF1 DDX19B DDX41 DGKH DHX38 DIP2C DLX2 DMAC2 DMRTC2 DNAH12 DNAH8 DNAJC25-GNG10 DNASE1L1 DNM3 DOCK9 DPH6 DPP10 DPYD DRC11L DRP2 DYNC1I1 EIF4G2 ENPP7 EP300 EPG5 EPPK1 ERGIC3 ESRP2 EYA2 FBXO11 FDXR FGD6 FGF16 FGF19 FHAD1 FKBP6 FLNA FLYWCH1 FMO2 FOCAD FOLR3 FOXRED2 FRG2C FRMPD2 G6PD GABRQ GAGE10 GALNS GATA2 GBA2 GBF1 GBGT1 GDF5 GJA8 GLCE GLIS1 GMEB1 GOLGA6L9 GOSR1 GPIHBP1 GPKOW GPN1 GPR33 GPRIN2 GPX1 GRAMD4 GREB1 GRIN2A GRIPAP1 GRK2 GRM3 GRM4 GTF2A2 GUCY2C H2BW1 HAT1 HEATR6 HEXA HHLA1 HIP1 HMCN2 HMGN1 HMGXB4 HMMR HROB HSP90B1 HSPA8 HTR2C HTR3E HUWE1 HYDIN ICOSLG IGLL5 IGSF11 IGSF23 IGSF9 INPP4B INTS1 INTS10 ITGA10 JADE3 JAK1 JRK KCNJ12 KCNN3 KCNU1 KCTD19 KDM6A KIAA1217 KIAA1671 KLF14 KLF18 KLHDC4 KMT2E KRT16 KRT4 KRTAP10-4 KRTAP10-5 KRTAP5-7 KTN1 KYNU LAMA1 LAMB4 LBP LIX1L LNP1 LRP1B LTF LYPD4 LYPD8 LYZL2 MADCAM1 MAGEA12 MAMLD1 MAPK13 MED29 MEIOSIN MELTF METAP2 METTL3 MGLL MMP23B MMP3 MOGS MOXD1 MRC1 MROH1 MROH8 MRPS21 MRPS7 MSH6 MSMB MTMR14 MTX1 MUC12 MUC17 MUC19 MUC3A MUTYH MXD3 MYBBP1A MYLK MYO9B MYT1L NAA20 NBPF10 NBPF11 NBPF12 NBPF26 NBPF3 NBPF8 NCOR2 NEK3 NFIA NFYA NHS NKAIN2 NMD3 NOTCH1 NOTCH2NLR NPHP4 NRG1 NRXN1 NUP107 ODAD3 OPRPN OR10G2 OR10G3 OR4A5 OR4C46 OR4E1 OR4E2 OR4K2 OR52L1 OR6J1 OR8G1 PCDHB3 PCDHB8 PCDHB9 PCSK1N PCSK5 PCSK6 PDLIM5 PECAM1 PFDN4 PGGHG PHACTR4 PIAS3 PKD1L2 PLA2G4C PLCL1 PLEC PLEKHA1 PLEKHA8 PLXNA3 PLXNB1 PNLIPRP2 POLN POLR3GL POM121C PPP4C PPP4R3B PRAMEF20 PREB PRIM2 PROM1 PRSS16 PSG7 PTGES3L PTPRD PTPRE PTPRQ PUM2 R3HDM1 RAPGEFL1 RBFOX1 RBM47 RBP3 RCC1L REXO1 RHBDF2 RIBC1 RNFT1 RPS19 RPS23 RSU1 S100A16 S1PR5 SANBR SCGB1D4 SCN5A SEC22B SEC24B SEC31A SEMA3F SERPINB11 SH2B2 SH3BP1 SHANK2 SIPA1 SLC22A16 SLC50A1 SLC6A13 SLITRK4 SMO SNRNP70 SOCS6 SOX30 SPANXB1 SPANXN2 SPATA31A6 SPATA31C1 SPDYE5 SPMIP6 SREBF1 SRP14 SSH2 SYCP3 SYNE2 TBL1Y TCERG1L TECPR1 TEX13C TIGIT TIMM17B TIMM44 TLE1 TMEM185A TMEM236 TMEM25 TNRC6A TOP6BL TP53 TPTE TPTE2 TRAPPC9 TREX1 TRIM49C TRIM50 TRIP11 TRPM2 TRRAP TSC2 TSPAN10 TTLL3 TTN TVP23C TYW1B UBL4A UBXN1 URGCP UROC1 USO1 USP7 USP9X UVSSA VAPA VPREB1 VWF WASHC2A WDR1 WDR45 WDR64 XKR3 YJU2 ZAN ZCCHC18 ZCCHC2 ZFAT ZNF112 ZNF140 ZNF155 ZNF18 ZNF180 ZNF229 ZNF26 ZNF419 ZNF451 ZNF488 ZNF589 ZNF630 ZNF658 ZNF697 ZNF714 ZNF717 ZNF84 ZNG1A

Column: 432_2022_4000_MOESM1_ESM.csv--Gene_ensGene
Caption: Supplementary file1 (CSV 1199 kb)
Genes (416): ABCB11 ABHD12 ABLIM2 ACAN ACAP3 ACKR1 ACTG1 ACTL9 ACTN3 ACTR8 ADAMTS10 ADAMTSL2 ADGRL2 ADGRV1 AEBP2 AFP AHCYL2 ALMS1 ALPK2 ANK3 ANKDD1A ANKMY2 ANKRD35 ANPEP APC APCDD1 APPL2 ARHGDIG ARHGEF19 ARIH1 ARMCX2 ARNT ARPC4-TTLL3 ASAH2 ASPM ATAD5 ATM ATRX AURKA AUTS2 AVPR1B BPIFC BRCA1 BRCA2 CACNA1F CALM2 CAPN8 CARNS1 CATSPERE CCDC120 CCDC13 CCDC187 CCDC22 CCDC51 CCS CD164L2 CD24 CD244 CD6 CDH10 CDH26 CEACAM16 CEACAM20 CEACAM3 CEACAM5 CEACAM6 CEACAM7 CECR2 CEP250 CFAP92 CHRNB2 CHST15 CIP2A CLCN5 CLIC2 CLIP1 CNOT6L CNTNAP3 CNTNAP3B COL12A1 COL22A1 COL6A1 COPG2 COQ8A CSAG1 CSGALNACT2 CSNK1G2 CTAG2 CYBA CYP2A6 CYP2C19 CYP3A43 CYP4F11 D2HGDH DCAF1 DDX19B DDX41 DGKH DHX38 DIP2C DLX2 DMAC2 DMRTC2 DNAH12 DNAH8 DNASE1L1 DNM3 DOCK9 DPH6 DPP10 DPYD DRC11L DRP2 DYNC1I1 EIF4G2 ENPP7 EP300 EPG5 EPPK1 ERGIC3 ESRP2 EYA2 FBXO11 FDXR FGD6 FGF16 FGF19 FHAD1 FKBP6 FLNA FLYWCH1 FMO2 FOCAD FOXRED2 FRG2C FRMPD2 G6PD GABRQ GAGE10 GALNS GATA2 GBA2 GBF1 GBGT1 GJA8 GLCE GLIS1 GMEB1 GOLGA6L9 GOSR1 GPIHBP1 GPKOW GPN1 GPR33 GPRIN2 GPX1 GRAMD4 GREB1 GRIN2A GRIPAP1 GRK2 GRM3 GUCY2C H2BW1 HAT1 HAUS3 HEATR6 HHLA1 HIP1 HMCN2 HMGN1 HMGXB4 HMMR HROB HSP90B1 HSPA8 HTR2C HTR3E HUWE1 IGSF11 IGSF23 IGSF9 INPP4B INTS1 INTS10 ITGA10 JADE3 JAK1 JRK KCNJ12 KCNN3 KCNU1 KCTD19 KDM6A KIAA1217 KIAA1671 KLF14 KLF18 KLHDC4 KMT2E KRT16 KRT4 KRTAP10-4 KRTAP10-5 KRTAP5-7 KTN1 KYNU LAMA1 LAMB4 LBP LIX1L LNP1 LRP1B LTF LYPD4 LYPD8 LYZL2 MADCAM1 MAGEA12 MAMLD1 MAPK13 MED29 MEIOSIN MELTF METAP2 METTL3 MGLL MMP3 MOGS MOXD1 MRC1 MROH1 MROH8 MRPS21 MRPS7 MSH6 MSMB MTMR14 MTX1 MUC12 MUC17 MUC19 MUC3A MUTYH MXD3 MYBBP1A MYO9B MYT1L NAA20 NBPF10 NBPF11 NBPF12 NBPF26 NBPF3 NCOR2 NFIA NHS NKAIN2 NMD3 NOTCH1 NPHP4 NRG1 NRXN1 NUP107 ODAD3 OPRPN OR10G2 OR10G3 OR4A5 OR4C46 OR4E2 OR4K2 OR52L1 OR6J1 OR8G1 PCDHB3 PCDHB8 PCDHB9 PCSK1N PCSK5 PCSK6 PDLIM5 PECAM1 PGGHG PHACTR4 PIAS3 PKD1L2 PLA2G4C PLCL1 PLEC PLEKHA1 PLEKHA8 PLXNA3 PLXNB1 PNLIPRP2 POLR3GL POM121C PPP4C PPP4R3B PRAMEF20 PREB PRIM2 PROM1 PRSS16 PSG7 PTPRD PTPRE PTPRQ PUM2 R3HDM1 RAPGEFL1 RBFOX1 RBM47 RBP3 RCC1L REXO1 RHBDF2 RIBC1 RPS19 RPS23 RSU1 S100A16 S1PR5 SCGB1D4 SCN5A SEC22B SEC24B SEC31A SEMA3F SERPINB11 SH2B2 SH3BP1 SHANK2 SIPA1 SLC22A16 SLC50A1 SLC6A13 SLITRK4 SMO SNRNP70 SOCS6 SOX30 SPANXB1 SPANXN2 SPATA31A6 SPDYE5 SPMIP6 SREBF1 SRP14 SSH2 SYCP3 SYNE2 TBL1Y TCERG1L TECPR1 TEX13C TIGIT TIMM17B TIMM44 TLE1 TMEM185A TMEM236 TMEM25 TNRC6A TOP6BL TP53 TPTE TPTE2 TRAPPC9 TREX1 TRIM49C TRIM50 TRIM73 TRIP11 TRPM2 TRRAP TSC2 TSPAN10 TTN TVP23C TYW1B UBL4A UBXN1 URGCP UROC1 USO1 USP7 USP9X VAPA VPREB1 VWF WASHC2A WDR1 WDR45 WDR64 XKR3 YJU2 ZAN ZCCHC18 ZCCHC2 ZFAT ZNF140 ZNF155 ZNF18 ZNF180 ZNF26 ZNF451 ZNF488 ZNF589 ZNF630 ZNF658 ZNF697 ZNF714 ZNF717 ZNF84 ZNG1A

Column: 432_2022_4000_MOESM1_ESM.csv--Gene_refGene
Caption: Supplementary file1 (CSV 1199 kb)
Genes (432): ABCB11 ABHD12 ABLIM2 ACAN ACAP3 ACKR1 ACSL6 ACTG1 ACTL9 ACTN3 ACTR8 ADAMTS10 ADAMTSL2 ADGRL2 ADGRV1 AEBP2 AFP AHCYL2 ALMS1 ALPK2 ANK3 ANKDD1A ANKMY2 ANKRD35 ANPEP APC APCDD1 APPL2 ARHGDIG ARHGEF19 ARIH1 ARMCX2 ARNT ASAH2 ASPM ATAD5 ATM ATRX AURKA AUTS2 AVPR1B BPIFC BRCA1 BRCA2 CACNA1F CALM2 CAPN8 CARNS1 CATSPERE CCAR2 CCDC120 CCDC13 CCDC187 CCDC22 CCDC51 CCS CD164L2 CD24 CD244 CD6 CDH10 CDH26 CEACAM16 CEACAM20 CEACAM3 CEACAM5 CEACAM6 CEACAM7 CECR2 CEP250 CERS5 CFAP92 CHRNB2 CHST15 CIP2A CLCN5 CLIC2 CLIP1 CNOT6L CNTNAP3 CNTNAP3B COL12A1 COL22A1 COL6A1 COPB1 COPG2 COQ8A CSAG1 CSGALNACT2 CSNK1G2 CTAG2 CYBA CYP2A6 CYP2C19 CYP3A43 CYP4F11 D2HGDH DCAF1 DDX19B DDX41 DGKH DHX38 DIP2C DLX2 DMAC2 DMRTC2 DNAH12 DNAH8 DNASE1L1 DNM3 DOCK9 DPH6 DPP10 DPYD DRC11L DRP2 DYNC1I1 EIF4G2 ENPP7 EP300 EPG5 EPPK1 ERGIC3 ESRP2 EYA2 FBXO11 FDXR FGD6 FGF16 FGF19 FHAD1 FKBP6 FLNA FLYWCH1 FMO2 FOCAD FOLR3 FOXRED2 FRG2C FRMPD2 G6PD GABRQ GAGE10 GALNS GATA2 GBA2 GBF1 GBGT1 GDF5 GJA8 GLCE GLIS1 GMEB1 GOLGA6L9 GOSR1 GPIHBP1 GPKOW GPN1 GPR33 GPRIN2 GPX1 GRAMD4 GREB1 GRIN2A GRIPAP1 GRK2 GRM3 GTF2A2 GUCY2C H2BW1 HAT1 HEATR6 HEXA HHLA1 HIP1 HMCN2 HMGN1 HMGXB4 HMMR HROB HSP90B1 HSPA8 HTR2C HTR3E HUWE1 IGSF11 IGSF23 IGSF9 INPP4B INTS1 INTS10 ITGA10 JADE3 JAK1 JRK KCNJ12 KCNN3 KCNU1 KCTD19 KDM6A KIAA1217 KIAA1671 KLF14 KLF18 KLHDC4 KMT2E KRT16 KRT4 KRTAP10-4 KRTAP10-5 KRTAP5-7 KTN1 KYNU LAMA1 LAMB4 LBP LIX1L LNP1 LRP1B LTF LYPD4 LYPD8 LYZL2 MADCAM1 MAGEA12 MAMLD1 MAPK13 MED29 MEIOSIN MELTF METAP2 METTL3 MGLL MMP23B MMP3 MOGS MOXD1 MRC1 MROH1 MRPS21 MRPS7 MSH6 MSMB MTMR14 MTX1 MUC12 MUC17 MUC19 MUC3A MUTYH MXD3 MYBBP1A MYO9B MYT1L NAA20 NBPF10 NBPF11 NBPF12 NBPF26 NBPF3 NBPF8 NCOR2 NFIA NHS NKAIN2 NMD3 NOTCH1 NOTCH2NLR NPHP4 NRG1 NRXN1 NUP107 ODAD3 OPRPN OR10G2 OR10G3 OR4A5 OR4C46 OR4E1 OR4E2 OR4K2 OR52L1 OR6J1 OR8G1 PCDHB3 PCDHB8 PCDHB9 PCSK1N PCSK5 PCSK6 PDLIM5 PECAM1 PGGHG PHACTR4 PIAS3 PKD1L2 PLA2G4C PLCL1 PLEC PLEKHA1 PLEKHA8 PLXNA3 PLXNB1 PNLIPRP2 POLN POLR3GL POM121C PPP4C PPP4R3B PRAMEF20 PREB PRIM2 PROM1 PRSS16 PSG7 PTPRD PTPRE PTPRQ PUM2 R3HDM1 RAPGEFL1 RBFOX1 RBM47 RBP3 RCC1L REXO1 RHBDF2 RIBC1 RNFT1 RPS19 RPS23 RSU1 S100A16 S1PR5 SANBR SCGB1D4 SCN5A SEC22B SEC24B SEC31A SEMA3F SERPINB11 SH2B2 SH3BP1 SHANK2 SIPA1 SLC22A16 SLC50A1 SLC6A13 SLITRK4 SMO SNRNP70 SOCS6 SOX30 SPANXB1 SPANXN2 SPATA31A6 SPATA31C1 SPDYE5 SPMIP6 SREBF1 SRP14 SSH2 SYCP3 SYNE2 TBL1Y TCERG1L TECPR1 TEX13C TIGIT TIMM17B TIMM44 TLE1 TMEM185A TMEM236 TMEM25 TNRC6A TOP6BL TP53 TPTE TPTE2 TRAPPC9 TREX1 TRIM49C TRIM50 TRIP11 TRPM2 TRRAP TSC2 TSPAN10 TTLL3 TTN TVP23C TYW1B UBL4A UBXN1 URGCP UROC1 USO1 USP7 USP9X VAPA VPREB1 VWF WASHC2A WDR1 WDR45 WDR64 XKR3 YJU2 ZAN ZCCHC18 ZCCHC2 ZFAT ZNF112 ZNF140 ZNF155 ZNF18 ZNF180 ZNF229 ZNF26 ZNF419 ZNF451 ZNF488 ZNF589 ZNF630 ZNF658 ZNF697 ZNF714 ZNF717 ZNF84 ZNG1A
